Paper: PMC9061740
Source: Rummagene, which extracts columns of genes from supplementary tables. Genes are given as human symbols even where the study used another organism, and not in the table's order.

Column: 41398_2022_Article_1936.nxml--Gene_annotation
Genes (8): RPTOR, FDFT1, AIRE, PM20D1, CREB5, ATG101, ALOX12, RAET1L
